Gene lists read by software from the paper's tables and supplementary files (Rummagene). Names were converted to human gene symbols, whatever the organism studied; row order is not kept.

Genes (158): ADNP, ADNP2, ARID1A, ARID1B, ARID3B, ARNT, ARNT2, BAZ2B, CBFB, CDC5L, CERS2, CERS5, CHD2, CPSF4, CSDE1, CTCF, DNAJC2, DR1, E2F7, E2F8, ELF2, EP400, ETS1, FOXJ2, FOXM1, FOXN3, FOXO4, FOXP1, GABPA, GATA5, GATAD2A, GTF2I, GTF2IRD1, HELZ, HIC2, HIF1A, HK1, HMG20A, HMGB1, HMGB2, HMGB3, HSF2, ID2, JARID2, KAT7, KDM5A, KDM5B, KLF12, KMT2C, KMT2D, LIN28B, MBD3, MBNL1, MGA, MKRN1, MLX, MLXIP, MTA1, MTA2, MTA3, MYBL2, NCOA2, NCOR1, NCOR2, NFAT5, NFATC3, NFX1, NFYA, NFYC, NR2F6, NR6A1, NSD2, PAICS, PAN3, PATZ1, PAXBP1, PBRM1, PBX1, PITX2, PKNOX1, PLAGL2, POLE3, POU2F1, RASAL3, RBM22, RBM26, RBM27, RC3H1, RC3H2, RCOR1, RCOR3, RERE, REST, RFX7, SALL1, SETDB1, SKIC3, SMAD1, SMAD5, SMARCA5, SMARCC1, SMARCE1, SP1, SP3, SREBF2, SSRP1, STAT1, STAT3, SUB1, TCF12, TCF3, TEAD1, TERF1, TERF2, TFAM, TFCP2, TFDP1, TFDP2, TFIP11, TGIF2, THAP5, TSC22D1, TSC22D2, TULP4, U2AF1, UBP1, UBTF, VEZF1, WDHD1, YBX1, YBX3, YY2, ZBED4, ZBTB1, ZBTB10, ZBTB2, ZBTB44, ZC3H13, ZC3H15, ZC3H18, ZC3H6, ZC3H7A, ZFHX3, ZFP64, ZFP91, ZFX, ZMIZ1, ZNF212, ZNF292, ZNF335, ZNF384, ZNF423, ZNF512, ZNF532, ZNF628, ZNF644, ZNF652, ZZZ3
Column: 12864_2022_9054_MOESM3_ESM.xlsx-Sheet1-Unnamed_11
Caption: CIRCOS diagram (Fig. 3A). From the results, a total of 1134 TFs (Supplementary Table S**2**)  Additional file 3: Table S2. Distribution of TFs in genome

Genes (16): CDX2, GAPDH, GATA6, HNF4A, ISL1, MKX, NANOG, NFIA, OLIG2, PAX6, SMAD3, SOX10, SOX2, SOX9, THRB, ZBTB16
Column: 12864_2022_Article_9054.pdf-1-Gene

Genes (15): CDX2, GATA6, HNF4A, ISL1, MKX, NANOG, NFIA, OLIG2, PAX6, SMAD3, SOX10, SOX2, SOX9, THRB, ZBTB16
Column: 12864_2022_Article_9054.pdf-6-Symbol

Genes (151): AHR, ALX4, ANGPT2, AR, ARID5B, ATOH8, BCL6, BHLHA9, BNC1, BNC2, CERS4, CSRNP3, CUX2, DBX1, DLX3, DMRT2, EGR1, ELF5, EMX2, ERG, ETV3L, FEZF1, FLI1, FOXA1, FOXD1, FOXD2, FOXF1, FOXF2, FOXI2, FOXN3, FOXO1, GCM1, GFI1B, GLI1, GLI2, GLI3, GULP1, H1-0, HAND1, HIC1, HLX, HNF1A, HNF4A, HOXA4, HOXA5, HOXA6, HOXA7, HOXA9, HOXB3, HOXB5, HOXB6, HOXB7, HOXB8, HOXB9, HOXC10, HOXC4, HOXC5, HOXC6, HOXC8, HOXC9, HOXD1, HOXD10, HOXD3, HOXD4, HOXD8, IKZF1, IRX1, IRX4, KLF13, KLF2, LHX2, LHX9, MBNL1, MECOM, MEF2C, MEIS2, MEOX2, MOG, NFIB, NKX2-3, NKX2-5, NKX2-6, NKX3-2, NKX6-1, NOBOX, NPAS2, NR1D1, NR2E1, NR2F1, NR2F2, NR4A3, NR5A2, OLIG3, ONECUT3, OSR1, OSR2, PAX1, PAX5, PAX6, PITX1, PRDM16, PRDM5, PRDM6, PROX1, PRRX1, PRRX2, RFX4, RUNX1, RXRG, SATB1, SATB2, SIX6, SMAD3, SOX1, SOX10, SOX18, SOX5, SOX6, SOX8, SOX9, SPI1, SREBF1, STAT5B, TBX2, TBX22, TBX5, TFAP2B, TFAP2E, TFCP2L1, TFEC, TLX1, TOX, TOX2, TP63, TSHZ2, TWIST2, VDR, WT1, ZBTB32, ZC3H7B, ZEB1, ZFHX4, ZFPM2, ZIC1, ZNF366, ZNF469, ZNF503, ZNF512B, ZNF518B, ZNF521, ZNF704
Column: 12864_2022_9054_MOESM4_ESM.xls-DE-TFs-Unnamed_7
Caption: of transcription factors at the genome-wide level, we have constructed a CIRCOS diagram (Fig. **3**)  Additional file 4: Table S3. Common TFs highly expressed in all stages

Genes (50): ARID5A, BCL11A, BCL11B, BHLHE22, BHLHE41, CDX2, CDX4, DMRTB1, DNAJC2, EOMES, FBXO41, FOXE1, FOXI3, FOXJ1, GATA4, GBX2, GRHL2, JARID2, KLF3, KLF4, KLF5, L3MBTL3, LHX1, LHX5, LITAF, MESP1, MITF, MSX1, NANOG, NFATC1, NPAS4, OTX1, OTX2, PKNOX2, PRDM14, RNF138, SALL4, SCX, SOX13, SOX17, SOX3, SP9, TBX6, TBXT, TCF7, TCFL5, TFAP2A, TFAP2C, TGIF2, ZIC3
Column: 12864_2022_9054_MOESM4_ESM.xls-DE-TFs-Unnamed_17
Caption: of transcription factors at the genome-wide level, we have constructed a CIRCOS diagram (Fig. **3**)  Additional file 4: Table S3. Common TFs highly expressed in all stages

Genes (218): ALX1, ALX4, AR, ARX, ASCL1, ATOH1, BARX1, BCL11A, BCL11B, BHLHE22, CERS4, CSDC2, CUX2, DACH2, DBX1, DBX2, DLX1, DLX2, DLX6, DMBX1, DMRT2, DMRTA2, EMX1, EMX2, EN1, EN2, ETV4, EVX2, FBXO41, FERD3L, FEZF1, FEZF2, FOXB1, FOXC1, FOXC2, FOXD1, FOXD2, FOXF2, FOXG1, FOXJ1, FOXL2, FOXN4, FOXO6, FOXP2, GATA3, GBX2, GLI3, GSX1, HELT, HES1, HES5, HES6, HEY1, HEY2, HEYL, HIC1, HMGB2, HOXA10, HOXA11, HOXA2, HOXA3, HOXA4, HOXB2, HOXB3, HOXC10, HOXC11, HOXC12, HOXC13, HOXC4, HOXC5, HOXC9, HOXD11, HOXD12, HOXD13, HOXD4, HOXD9, ID1, ID4, INSM1, IRX1, IRX2, IRX3, IRX5, IRX6, ISL1, ISL2, LBX1, LHX1, LHX2, LHX3, LHX4, LHX5, LHX6, LHX9, LMX1A, LMX1B, MECOM, MEF2B, MEIS1, MEIS2, MEOX2, MKX, MSC, MXD3, MXI1, MYCL, MYF5, MYF6, MYOD1, MYOG, MYT1, MYT1L, NEUROD1, NEUROD4, NEUROG1, NEUROG2, NHLH1, NHLH2, NKX2-1, NKX2-2, NKX2-3, NKX2-8, NKX3-2, NKX6-1, NKX6-2, NPAS3, NR2E1, NR2F1, NR2F2, NR4A3, OLIG2, OLIG3, ONECUT1, OTP, OTX1, OTX2, PAX1, PAX2, PAX3, PAX5, PAX6, PAX7, PAX9, PHOX2B, PKNOX2, POU3F1, POU3F2, POU3F3, POU3F4, PRDM12, PRDM13, PRDM16, PRDM8, PROX1, PRRX1, PRRX2, RAX2, RFX4, SATB1, SCRT2, SCX, SHOX2, SIM1, SIM2, SIX1, SIX2, SIX6, SOX1, SOX10, SOX12, SOX2, SOX21, SOX3, SOX4, SOX9, SP8, ST18, TAL2, TBX1, TBX15, TBX18, TBX2, TBX4, TBX5, TCF21, TCF7, TCF7L1, TFAP2B, TFAP4, TLX2, TLX3, TOX, TOX3, TRPS1, TSHZ1, TSHZ2, TWIST1, TWIST2, UNCX, VAX1, VSX1, VSX2, WT1, ZFHX4, ZFP2, ZIC1, ZIC2, ZIC3, ZIC4, ZIC5, ZNF423, ZNF488, ZNF503, ZNF536, ZNF648, ZNF692, ZNF821, ZNF853
Column: 12864_2022_9054_MOESM4_ESM.xls-DE-TFs-Unnamed_28
Caption: of transcription factors at the genome-wide level, we have constructed a CIRCOS diagram (Fig. **3**)  Additional file 4: Table S3. Common TFs highly expressed in all stages

Genes (65): ARID3A, ARID3C, ARID5B, CDX1, CDX2, CDX4, EHF, ELF3, ELF5, ESRRB, ESRRG, ETV3L, FOXA1, FOXA2, GATA2, GATA4, GCM1, GFI1B, GRHL1, GRHL2, GRHL3, HIVEP2, HMBOX1, HNF1A, HNF1B, HOXA1, IRF1, IRF6, ISX, KLF5, KMT2C, LIN28A, MOG, MSGN1, MTF1, NANOG, NCOA2, NKX1-2, NKX2-6, NR1D1, NR1H4, NR5A2, NR6A1, ONECUT2, OSR2, OVOL2, PITX1, PITX3, POU2F3, PPARA, PPARG, PRDM1, RREB1, RUNX3, RXRG, SKIC3, SMAD9, SOX17, SP6, TAL1, TBX20, TBX3, TBX6, TFEC, VDR
Column: 12864_2022_9054_MOESM4_ESM.xls-DE-TFs-Unnamed_38
Caption: of transcription factors at the genome-wide level, we have constructed a CIRCOS diagram (Fig. **3**)  Additional file 4: Table S3. Common TFs highly expressed in all stages

Genes (98): ALX1, ALX4, AR, ARID5B, ASCL1, BARX2, BCL11A, BCL11B, BHLHE23, CRAMP1, CSDC2, DLX1, DRGX, EOMES, ERG, EVX2, FOXL2, FOXN4, FOXP2, FOXS1, GLIS1, GSC, HIC1, HIF3A, HIVEP3, HMBOX1, HOXA10, HOXA11, HOXA13, HOXB13, HOXD12, INSM1, KMT2C, L3MBTL1, LBX2, LHX1, LHX3, LHX5, LHX6, LHX9, MECOM, MKX, MSC, MTCL3, MTF1, MYOD1, MYT1, MYT1L, NEUROD1, NEUROG2, NFIA, NFIB, NFIC, NFIX, NHLH2, NPAS3, NR4A2, ONECUT1, OSR1, PBX1, POU4F1, POU4F2, POU4F3, PRDM16, PRRX2, RBPJL, RORB, RUNX3, SAMD11, SCRT2, SCX, SHOX, SHOX2, SIM2, SIX2, SMAD3, SOX8, SOX9, ST18, TAL2, TBR1, TBX15, TBX18, TBX5, TCF24, TFAP2D, TOX, TWIST2, USF3, ZBTB20, ZBTB40, ZFHX3, ZFHX4, ZFPM2, ZIC2, ZIC4, ZNF536, ZNF618
Column: 12864_2022_9054_MOESM4_ESM.xls-DE-TFs-Unnamed_48
Caption: of transcription factors at the genome-wide level, we have constructed a CIRCOS diagram (Fig. **3**)  Additional file 4: Table S3. Common TFs highly expressed in all stages

Genes (36): ARID3C, CDX1, CDX2, CDX4, ELF5, FOXA1, FOXA2, GATA2, GATA6, GCM1, GFI1, HAND1, HLX, HNF1A, HNF4A, HOXA1, HOXB1, IRF7, ISX, LIN28A, MSGN1, NKX2-3, NKX2-6, NOBOX, NR5A2, OVOL2, PITX2, PRDM1, RXRG, SEBOX, SP5, SPDEF, TBX6, TFCP2L1, TLX1, VDR
Column: 12864_2022_9054_MOESM4_ESM.xls-DE-TFs-Unnamed_59
Caption: of transcription factors at the genome-wide level, we have constructed a CIRCOS diagram (Fig. **3**)  Additional file 4: Table S3. Common TFs highly expressed in all stages

Genes (20): ATOH7, EOMES, HELT, MKX, MYOD1, NEUROD6, NFATC1, NFIA, NFIX, NR4A2, OSR2, RAX2, RORB, RUNX2, SIM2, SOX14, TBR1, TBX22, TFAP2D, THRB
Column: 12864_2022_9054_MOESM4_ESM.xls-DE-TFs-Unnamed_70
Caption: of transcription factors at the genome-wide level, we have constructed a CIRCOS diagram (Fig. **3**)  Additional file 4: Table S3. Common TFs highly expressed in all stages

Genes (5): HOXB1, LIN28A, LIN28B, SALL4, ZBTB32
Column: 12864_2022_9054_MOESM4_ESM.xls-DE-TFs-Unnamed_81
Caption: of transcription factors at the genome-wide level, we have constructed a CIRCOS diagram (Fig. **3**)  Additional file 4: Table S3. Common TFs highly expressed in all stages

Paper: PMC9746114
